Gene lists read by software from the paper's tables and supplementary files (Rummagene). Names were converted to human gene symbols, whatever the organism studied; row order is not kept.

Genes (13): TRIP6, GARIN1B, SACK1A, SLC45A4, BAALC, PNOC, SLC38A4, TAPBP, HES6, CLDN9, SOX10, FBXO47, DTX1
Column: EC-20-0286.nxml--Promoter
Caption: (Fig. 2) were BAALC, DTX1, FAM71F1, FBXO47, HES6, SLC38A4, SLC45A4, SOX10, TAPBP, and TRIP6 (**Table 3**)  Selected genes showing substantial overlap in our studyBAALCCLDN9DTX1FAM71F1FAM83AFBXO47HES6PNOCSLC38A4SLC45A4SOX10TAPBPTRIP6

Paper: PMC7487188
